Gene lists read by software from the paper's tables and supplementary files (Rummagene). Names were converted to human gene symbols, whatever the organism studied; row order is not kept.

Genes (498): AARS1, ABCA1, ABCD3, ABHD17B, ABR, ABRACL, ACAD8, ACBD3, ACSL4, ACTB, ACTG1, ACTR3, ACVR1, ACVR1B, ACVR2A, ADAM19, ADAMTS18, ADAMTS5, ADCY2, ADCYAP1, ADD3, ADGRB3, ADGRF5, ADPGK, AGO4, AK2, AKAP1, AKAP12, AKAP9, ALCAM, ALKBH1, ANGPT2, ANK2, ANKRD28, ANO6, AP1G1, AP2B1, AP3M2, AP3S1, APPBP2, ARF4, ARFGEF1, ARFIP1, ARHGAP21, ARHGAP24, ARHGEF12, ARK2N, ARL6IP1, ARL8B, ARMH3, ARPC5, ARPP19, ARRDC3, ATG14, ATP11A, ATP6AP2, ATXN1, ATXN2, ATXN7L1, B4GALT2, B4GALT5, BACH2, BAZ2A, BBC3, BCL11A, BCL2L11, BCLAF3, BLOC1S2, BRPF1, BTAF1, BTBD3, C11orf58, C1GALT1, CABP1, CACHD1, CAMK1D, CAMSAP2, CAPZB, CARMIL1, CAST, CBFB, CCDC121, CCDC25, CCDC6, CCDC62, CCKBR, CCNL1, CD1D, CDC14A, CDC37L1, CDH2, CDK19, CDK5R1, CDK6, CDR2L, CEP55, CEP63, CERS6, CFL2, CHD1, CHD7, CHD9, CITED2, CLEC16A, CLINT1, CLOCK, CNOT6, CNTN4, COL2A1, COL4A1, COXFA4, CPD, CRISPLD2, CRKL, CSF1, CSMD3, CSTF3, CTNNBIP1, CTNND1, CUL5, DACH1, DAG1, DCP2, DCUN1D4, DDAH1, DDX31, DEDD, DERL2, DICER1, DLG2, DMPK, DNAJB11, DNAJB12, DNMT1, DOCK6, DOCK9, DPP3, DPY19L4, DPYSL2, DSC2, DUSP6, DYRK1A, DYRK1B, E2F3, E2F7, EFNA1, EFNA3, EFNB2, EIF4B, ELAPOR2, ELF5, ELMO1, EMX2, EP300, EPAS1, EPB41L4A, EPB41L5, EPS15, ERBB3, ERBB4, ERF, ERG, ERLIN1, ERRFI1, ESR1, EXOC8, EYA3, FAM135A, FAM234A, FAXC, FBN1, FBXO11, FBXO28, FEZ2, FGF5, FKBP3, FLI1, FLNB, FMR1, FNDC3A, FNDC3B, FOSB, FOXO1, FRS2, FSCN1, FUCA2, FUS, FXR1, FZD7, GABARAPL2, GADD45A, GALNT1, GARRE1, GCC2, GDF6, GGT7, GIGYF1, GK5, GLIS1, GLIS3, GMFB, GPATCH8, GPCPD1, GPHN, GPM6A, GPRC5B, GRB10, HHEX, HIC2, HMGB3, HOXC11, HSP90B1, HTATSF1, IGF1R, INHBB, INO80, IPO8, ITGA5, ITGB8, ITSN2, IVNS1ABP, JARID2, JMY, JPH3, KATNBL1, KDM2B, KDM7A, KIF21A, KLF14, KLF4, KLF5, KLHL18, KMT2A, LARP4B, LBR, LDB1, LENG8, LIMD2, LIN28A, LMTK2, LOX, LRP2, LRRC41, LRRC59, LTBP1, LYSMD2, LYSMD3, MACIR, MAF1, MAFB, MAP3K4, MAP4K4, MARCHF2, MARCHF3, MDFIC, MDGA2, MED12L, MEOX2, MEST, MEX3C, MGAT4A, MITF, MMD, MNT, MOB1B, MOSPD1, MPPED2, MPZL1, MPZL2, MRAS, MRGBP, MRTFB, MSI2, MTA2, MTF1, MTMR1, MTMR14, MTMR9, MTX3, MXD1, MYCN, MYO5A, MYO6, MYRF, NAV3, NCOA1, NCOR2, NEDD4L, NEDD9, NEGR1, NET1, NEURL4, NFAT5, NFE2L1, NFIB, NHS, NLK, NOG, NPEPL1, NPTN, NPTX1, NPTX2, NRP1, NTN4, NUAK1, NUFIP2, ORC2, OSBPL11, OTUD4, PALS1, PAN2, PATL1, PDCD4, PFAS, PHACTR2, PHAF1, PHF20, PHF3, PHRF1, PIGA, PIK3R3, PLAGL2, PLCE1, PLCL2, PNPLA6, PPARGC1A, PPP1CB, PPP1R10, PPP1R12A, PPP3CA, PRDM2, PRICKLE2, PRKD3, PRNP, PRPSAP2, PRR5L, PSD3, PTGFR, PTPRM, PWWP3B, PXN, QKI, RAB14, RAB34, RAB35, RAD51B, RALBP1, RAPH1, RASA1, RASA2, RASAL2, RBPMS2, RCC2, REEP1, REV3L, RGPD5, RGS7, RHD, RIN2, RINT1, RMND5A, RNF170, RNF216, RNF217, RNF38, RNF44, ROBO1, ROBO2, RREB1, RTKN, RTN4, S1PR1, SACM1L, SAMTOR, SBF2, SCAF11, SCAMP3, SCML2, SCN2A, SECISBP2L, SELENOI, SEMA3A, SEMA6A, SENP2, SESTD1, SGCB, SIX4, SKIDA1, SKP1, SLC1A2, SLC24A3, SLC25A25, SLC2A1, SLC39A8, SLC7A8, SLF2, SLITRK4, SLITRK6, SMAD3, SMAD5, SMARCD1, SMS, SNN, SNX15, SNX27, SOCS7, SOX11, SOX9, SPATS2, SPOP, SPSB4, SRGAP1, SRGAP2, SRGAP2C, SRPK2, SRSF11, SSBP3, SSH2, SSR1, ST18, ST6GALNAC3, STAM, STARD13, STRADB, STX12, SULF1, SYNJ1, SYT1, SYT6, SZRD1, TAF4, TAF4B, TBC1D15, TBPL1, TENT2, TERF2, TGFA, TGFBR2, TGIF2, TLL1, TLN2, TM9SF4, TMED7, TMEM178A, TMEM9B, TNFRSF11B, TNFRSF1B, TNRC6A, TNRC6B, TNXB, TOMM70, TRAK2, TRIM2, TRPS1, UBA6, UBE2D1, UBE2W, UBTF, UCP3, UPF3A, USP31, USP33, USP4, USP46, USP47, USP48, USP6, UXS1, VASN, VCF1, VEZF1, VPS37A, VPS54, WASL, WDR47, WNT10B, XPO4, XRN1, YES1, YME1L1, YTHDC1, YTHDC2, YTHDF2, YWHAB, ZBTB10, ZBTB33, ZBTB6, ZBTB8A, ZC3H11A, ZCCHC2, ZDHHC17, ZDHHC9, ZFHX4, ZFPM2, ZFYVE9, ZMYM5, ZNF423, ZNF784
Column: Supplemental_Material2.xls-Table_S1-Gene_Symbol
Caption: Supplemental Material2 - Supplemental material for MicroRNAs 145 and 148a Are Upregulated During Congenital Zika Virus Infection  Click here for additional data file

Genes (256): ABCD3, ABI2, ACTR3, ADGRE3, ANO1, AQP9, ARF4, ARHGAP8, ARMCX2, ARPC5, ATG5, ATP23, BACH2, BANF1, BCL11A, CA2, CAB39, CADM4, CALCR, CALU, CASKIN1, CCNJL, CDC16, CDIN1, CEMIP2, CEP128, CHD7, CKAP2, CMTM8, CNN3, CNOT3, COL7A1, CPEB2, CREBRF, CSDE1, CSN2, CSPG5, CT47A1, CT47A10, CT47A2, CT47A3, CT47A4, CT47A5, CT47A8, CTBP1, CTCF, DAG1, DEFB4A, DEPDC5, DIAPH2, DMD, DNAJB6, DOCK7, EIF2A, ELN, EMP2, ENAH, ENTPD3, EPC2, ERG, ETF1, EWSR1, F2R, F8A1, F8A2, F8A3, FAM114A1, FBXO4, FBXW2, FGD6, FNDC3A, FNIP1, FOXJ3, FREM2, FUS, GAGE12F, GAGE2A, GAGE2C, GAGE2D, GAGE2E, GAGE8, GCNT1, GCSAM, GEM, GLRA3, GNPTG, GPHN, H2AZ2, HECA, HMGN5, HNRNPM, HORMAD1, HS3ST4, HSDL1, HYAL3, IFRD2, IKZF2, IPO13, JUN, KAT6B, KCNA4, KCNQ5, KCTD3, KCTD8, KDM5C, KIF7, KLF15, KRT27, LAMP3, LMBRD2, LRIG3, LRRC31, LSMEM2, LYRM1, MAP3K8, MAT2A, MDGA2, MEGF10, MELK, MPZL1, MYCBP2, MYF6, MYH10, MYO5A, NAV3, NBEA, NDFIP2, NDST1, NEGR1, NEUROD1, NFIB, NFKBIZ, NLGN1, NXF2, NXF2B, OSBPL6, OSR2, OTUD4, PALM2AKAP2, PAX3, PAX6, PCDHA1, PCDHA10, PCDHA11, PCDHA12, PCDHA13, PCDHA2, PCDHA3, PCDHA4, PCDHA5, PCDHA6, PCDHA7, PCDHA8, PCDHA9, PCDHAC1, PCDHAC2, PCDHGA1, PCDHGA10, PCDHGA11, PCDHGA12, PCDHGA2, PCDHGA3, PCDHGA4, PCDHGA5, PCDHGA6, PCDHGA7, PCDHGA8, PCDHGA9, PCDHGB1, PCDHGB2, PCDHGB3, PCDHGB4, PCDHGB5, PCDHGB6, PCDHGB7, PCDHGC3, PCDHGC4, PCDHGC5, PCF11, PCNX4, PCYT1A, PEDS1-UBE2V1, PHF20L1, PHLDB2, PHLPP1, PLCXD2, PLXDC2, POLR1G, POSTN, PPP2R5A, PRR5, PRR5-ARHGAP8, PTDSS1, PURB, RAB8A, RASSF6, REXO2, ROBO1, ROCK1, RSBN1, RSL24D1, SAMD4A, SCAF11, SEC22C, SELENOP, SGK1, SIAH1, SLC26A7, SLC2A9, SLC35A1, SLC6A14, SLC6A9, SLMAP, SNRPD3, STAG1, STK38L, STX16, SYNJ1, TBC1D14, TC2N, TCEAL8, TCF4, TEAD1, TFAM, TICAM2, TIPARP, TMED7, TMEM135, TMEM167B, TMEM266, TMEM50B, TMSB15A, TMSB15B, TMTC2, TNRC6A, TNRC6B, TP53INP1, TRIM10, TRPS1, TSHZ1, TSPAN2, UBA2, UBE2K, UBE2V1, UBTD2, USP8, VANGL1, VBP1, VCP, YPEL4, YTHDF3, ZIC3, ZNG1A, ZNG1B, ZNG1E, ZNG1F
Column: Supplemental_Material3.xls-Table_S2-Gene_Symbol
Caption: Supplemental Material3 - Supplemental material for MicroRNAs 145 and 148a Are Upregulated During Congenital Zika Virus Infection  Click here for additional data file

Paper: PMC6585135
